Source: Rummagene, which extracts columns of genes from supplementary tables. Genes are given as human symbols even where the study used another organism, and not in the table's order.

Genes (21): BCL2, CASP9, EGFR, ERBB2, FLT1, HSP90AA1, IGF1R, INSR, KDR, MCL1, MDM2, MET, NOS2, NOS3, PIK3CA, PIK3CD, PIK3CG, RAC1, RELA, RPS6KB1, SERPINE1
Column: bsr-41-bsr20204005.nxml--Name
Caption: signaling pathway. In this network, we further identified key molecules and targets using degrees (**Table 5**)  Hub genes/molecules in components-targets-pathways networkPhyscionEmodin3-(4-Hydroxyphenyl)acrylic acid 4-hydroxyphenethyl esterMeso-dihydroguaiaretic acidCASP9RELAHSP90AA1(-)-CatechinRAC1MDM2NOS3NOS2EGFRMETBCL2PIK3CAGlucosyringic acidRPS6KB1ERBB2KDRMCL1INSRIGF1Rβ-sitosterolPIK3CGPIK3CDSERPINE1FLT1

Paper: PMC7846960
